Paper: PMC9360036 (part 3 of 3)
Source: Rummagene, which extracts columns of genes from supplementary tables. Genes are given as human symbols even where the study used another organism, and not in the table's order.

Column: 42003_2022_3708_MOESM5_ESM.xlsx-N-M4K4_vs_BioID-CTRL-Alternate_ID
Caption: MAP4K4 interactome in MB tumor cells, we generated cell lines stably expressing either the BioID**2**  Supplementary Data 2
Genes (1067): WDR11, ACIN1, MACF1, MED20, TANC1, CASP3, ERCC3, SEPTIN6, NES, HMGA2, SWAP70, VAPA, RFC1, PDLIM1, TAF5L, TRRAP, LIMS1, S100A10, EXOSC5, DSTN, PMF1, NSL1, CSNK2A2, DVL1, EHMT1, TMOD1, TRIM25, DVL3, NUP98, LSM3, HEXIM1, STRAP, COPG2, SRRT, PRPF3, HRNR, SF3B6, POLR1G, TTK, SF3A2, EIF3J, PYM1, SNRNP70, CDC42BPB, ATP2A2, SMCHD1, ZNF638, WBP11, EIF4E, RBSN, MED10, TSC1, DVL2, MOV10, MED24, MCM3, PPP1R18, ARHGAP29, PRPF6, MED1, STRIP1, BIN1, RCC2, MYO5B, TEX2, EIF2S2, NELFE, HERC2, POP7, VPS51, ALYREF, MYO1C, CDC27, FTSJ3, RPS13, PPP2R5D, MYO1E, ZMYND8, SRPRA, JPT2, PPP2R5C, RPA1, PICALM, USP10, TAF2, INPPL1, SNX9, ADD2, RPS26, CACYBP, MTA1, TAF6, BRCC3, NUMA1, RANBP9, MTA2, RBBP6, CCN2, XPO1, VPS45, EPPK1, PARD3, MAGEB2, KMT2A, CWC27, RAPGEF6, NXN, TP53, CDV3, POLR2B, SEH1L, MED8, PSMC5, PSMC3, FARSB, RIF1, PSMC4, CCDC88A, FOXK1, FUBP1, VASP, INTS12, DNAH12, DICER1, WDCP, NSRP1, THOC6, DNM1L, BIRC6, OGT, RPRD2, PAWR, ADD1, CHAF1B, GATAD2B, SMARCC1, LPP, VPS13C, UTP14A, KIF21B, PAICS, TOPBP1, DNAJB4, MYLK, SEPTIN9, RPL17, RPL38, RPL6, PPFIA1, RRP1B, ARGLU1, CCT6B, STAT3, EIF3H, PSMD5, ACTR8, PSMD3, VIRMA, CPSF2, SIPA1L3, ERCC4, XRCC1, SFN, PPP2R1A, SSB, CCDC170, RANGAP1, LYAR, SIPA1L1, RAB10, AGO3, WASL, MED16, PURB, POLD2, PPP1R10, EPS15L1, SUB1, MCRIP1, SF3A3, TAF6L, EHBP1, GAR1, CEP170, CLINT1, RBM17, ABI2, NAT10, DNAJA1, RICTOR, GATAD1, TRMT1L, PHF5A, ARHGAP35, ASH2L, SCFD1, EIF2A, MTDH, TXN, DHX36, FNBP4, NHSL3, CIAPIN1, BACC1, MAPRE1, MED9, SH3GL1, CALD1, IMPDH2, HDLBP, WNK1, RNPS1, POLR2E, TUBB1, H1-5, NUP153, CDC42BPA, ASCC2, CGN, BCAS2, SMARCA2, NIBAN2, GTF3C1, ZC3H15, EIF3I, RGPD1, RRBP1, PRKAR2B, PABPC1L, SMC2, NOL6, SNRPD1, DIDO1, IGF2R, CZIB, BICD1, POLR1C, KPNA4, CBX1, RBBP7, AP1M1, SRP9, PHLDB2, CKAP5, SKA3, CNOT3, EXOSC9, BACH1, CD59, RIC8A, XRN1, RASAL2, EIF3A, SEPTIN7, CPSF4, DDX55, RTCB, STAU2, RTN4, PALMD, ATP5F1B, SON, PGAM5, PSMA6, GSPT1, PURA, KLC1, TNIK, TADA3, ZC3H4, STIM1, YLPM1, GFPT1, PRKAR1A, NUP50, KTN1, SDC4, ARHGAP31, G3BP1, STIP1, RPL12, G6PD, MED14, HNRNPM, HNRNPF, HCFC1, SMNDC1, CCNC, CCNT1, MASTL, CHD8, MAP3K7, WASHC5, NCKAP1, TBPL1, CCN1, DMAP1, PIK3R4, NFRKB, CAD, BCR, ARCN1, TXNL1, CAVIN1, RAB3GAP2, RBBP4, NUP133, CNOT1, ENAH, MAGEC2, ARHGEF7, PSMD13, CDK12, ACTL6A, WDR26, YTHDF1, PIK3C3, NCBP1, AFDN, NCOR2, EFCAB5, STRN3, SNAP23, CPSF1, PALM2AKAP2, BCAS3, PACS1, WDR70, SUGP2, BICD2, GPC4, PAK2, LDHB, FAM114A2, CNOT12, BANF1, PRPF31, LRWD1, IFI16, INTS1, SMARCA4, ELOC, SAMM50, BTF3L4, CAV1, SPART, RPS24, PRCC, ATP2A3, DHX57, IST1, FGF2, ARHGEF18, NIFK, MRPL11, DNTTIP1, ERBIN, SBNO1, SET, EEF1D, GTF2I, TNS3, FASN, MED11, SACK1H, ORC3, ERCC5, PSMD7, NCAPH, RPRD1B, TRIP12, TOP1, IPO7, BPTF, FAM91A1, MOB4, SCRIB, RBM26, SLC25A6, PHB2, AARSD1, HAUS6, COPE, AKAP1, FMR1, TAGLN2, TUBB6, IQGAP1, ECHDC1, YWHAE, CAMSAP1, TRIP4, TCOF1, KPNA2, UBAP2, AHNAK2, EIF5B, EIF5A, RFX5, RPS5, HOOK1, RPL21, WAPL, TAF5, WASHC2C, XRN2, PFKM, RPP25L, HDGFL2, PALLD, UPF1, CHD4, EPB41L3, WDR45, THRAP3, EIF3L, STAT1, CSNK1A1, PFKL, LRRC59, DNM1, PUM1, BAG3, PRDX6, RECQL, ARF6, IMMT, EIF4G2, POLD1, CD2AP, GOLGA2, TMOD2, CNOT9, RFLNB, EIF4G1, EXOSC6, TPD52L2, YWHAQ, SDC1, ZNF687, IGF2BP2, MYO9B, EIF3E, CAMSAP2, VARS1, POLD3, SNX18, GID8, PSMC2, GTF3C5, ETF1, DIAPH1, PML, BTF3, AFTPH, CDC16, GNAT3, KIF5A, NUFIP2, BOD1L1, AKAP9, EIF3G, LSM12, EIF2AK2, SEC24A, GNB2, CEBPZ, TGM2, CHD1, TJAP1, OXSR1, BASP1, ZMYM4, TNNT1, PPP6R1, AAK1, LARP1, RPL32, SH3PXD2B, LUC7L3, PSMC6, NEK9, RBBP5, TPR, ADNP, AGO2, SETX, USO1, FLOT2, SRSF10, PSMD1, RSU1, PHF12, RING1, SH3KBP1, PRPF40A, SLC17A8, NAP1L1, CSRP1, MSH2, PRMT1, HSPA6, DPY30, PPP1R2, USP8, ASAP1, PRPF19, EGFR, NUDC, KNL1, TMPO, SRPK1, CHMP4B, TSR1, ARHGAP17, TAF4, DAPK3, PPP4R3A, CEP192, CTNND1, URI1, CHD7, PFKP, THBS1, GLO1, TLN1, PDCD11, SMARCE1, CPSF3, PRMT5, PLEKHA5, GNG12, STK3, KDM1A, H1-10, EIF4G3, CLMN, AP2B1, CSNK2A1, IBTK, ZNF318, RPA3, SERBP1, MED27, NOL10, AFG2A, TAF12, UBR4, RPN1, RAE1, EXOSC3, EIF3M, GNAS, AHCTF1, SF3B4, ABI1, CHAF1A, DKC1, MGA, CDK9, UBAP2L, OGA, PPIL4, TBK1, PSMD6, BMS1, SF3B2, MED12, AP2A1, SETD2, ILK, S100A11, RUVBL2, KDM5A, DNTTIP2, LGALS8, FHL2, PSMD11, AGTPBP1, PSMD12, AMPD2, RPL13A, CTPS1, RANBP2, ZC3H18, EPB41, STRN, DHX29, ANKRD28, CPQ, NSFL1C, IFT81, PTPN12, UBA1, U2SURP, DARS1, NACA, DHRS2, TAB2, CCAR1, TP53BP1, GPKOW, CRISPLD2, LARP4B, DDX23, EXOSC7, MTREX, NARS1, NIPBL, PFN1, TANC2, BLM, EXOSC4, DHX15, FARSA, DIS3, COPG1, GOLGA4, RPL5, EPS15, SNW1, YWHAZ, HAUS4, WASHC2A, TRIO, MADD, TASOR, TLN2, RALGAPB, IPO9, AHSA1, DDX41, AP2A2, DHX38, DHX30, SUGT1, PIP, LRRFIP1, MRTFB, GNL2, PRMT7, SLC4A1AP, GTF2F1, DSN1, NAPG, BLTP3A, WDR82, FAM120A, EXOSC10, CSDE1, AFF4, RPL35, NFKBIE, HNRNPUL1, KIF4A, RBMX2, VCL, WDR91, G3BP2, KIAA1217, NUP62, RPLP1, PRPF4, CDKN2AIP, PRRC2C, CBX5, MCM7, TRMT6, CHORDC1, CLIC1, NFKB1, CSNK2B, CHAMP1, SYNPO, TTF2, SPDL1, SRP14, HDGF, CHMP5, SYNJ2, ESYT1, SLK, CIRBP, MYO1A, TCERG1, KIF13A, TAB1, AP2M1, GPATCH4, WARS1, EXOSC8, VCP, KIF5C, LTV1, EPB41L2, PNN, SPTBN2, DNMBP, VPS33B, HP1BP3, ZFP91, GPN1, FUBP3, HSPH1, SPECC1, CHERP, LIN54, DNM2, CAST, MED17, PABPN1, AGFG1, PCF11, SMARCD1, SRP54, EXOSC2, RBM27, SLMAP, MX2, PSME3, NAP1L4, SEPTIN8, ABCE1, YTHDF2, MDC1, SIN3A, DAB2IP, SF3B5, TAF15, FARP1, THOC1, MED15, NSUN2, REPS1, PLRG1, MED19, ANKHD1, TRIM28, TRAPPC14, PCNP, ATXN2L, AFAP1L2, DCTN1, USP47, PRKAR2A, SRP68, IFT74, WASF2, GIT1, NUDT21, USP11, SRPK2, LYPLA2, WIPF2, RPS4X, PUS7, TRAPPC10, DBNL, MPDZ, PRRC2A, ALMS1, KEAP1, LMO7, KARS1, PIH1D1, CORO2B, PXN, WASHC4, OBI1, ANKRD17, TAF1, MED23, ZC3H13, TBL2, EIF6, PFDN2, ZNF622, RPL36, PPP6R3, TAF9, AP2S1, EDC4, MAP4K4, ZFYVE16, RBM25, CD2BP2, CNN2, RAB11FIP5, CC2D1A, SDC2, NCOR1, YKT6, NAV1, POLR2A, NANS, PCLO, BABAM2, TXLNA, CPSF6, RBM28, UBE2M, PPM1G, IARS1, PRRC2B, PLIN3, CDK13, VAPB, ZYX, YWHAB, DCD, FIP1L1, COPB1, MYBBP1A, RBM15, ARFGAP2, SPATS2L, SMC4, ABCD3, TRAPPC9, FILIP1L, THOC2, MBD3, SEC16A, NBN, PUF60, TRA2A, PGAM1, ASCC3, POGZ, RPS6KA1, GEMIN5, UCHL5, ILKAP, WTAP, POLR1A, ATE1, PLA2G4A, CDC23, TPD52, RPLP2, RPA2, PPIH, EEF1G, DNAJA3, EMSY, GNB1, GIT2, CYFIP1, ARFGAP1, NME2, PLOD3, UBE2I, YBX3, NR3C1, TBC1D5, DDX42, HDAC2, PTPN23, EIF3D, RAB3GAP1, RPS10, CPSF7, COPS4, TJP2, CNN3, GNPDA1, TMEM263, PSMD2, USP39, XAB2, CLTC, NT5C2, RRP12, RPL34, MTA3, PSMD4, EIF3F, SNX1, PRKACA, RTRAF, SRSF11, AGRN, PSPC1, OCRL, PPP6C, GPRIN1, PARVA, KPNA1, ERCC6L, MSH6, PPP4R2, ERH, GOLGA5, SYNRG, RPS17, ADAR, ZC3H14, VIPAS39, R3HCC1L, FXR1, CCDC22, PSME3IP1, EIF3C, CARD11, MAP1B, RACK1, EHMT2, RPL18A, RPAP3, TBL1XR1, PDS5A, SUPT20H, CAMK2G, NT5E, SNRPD2, GART, PSIP1, ACLY, GPC6, AP3D1, U2AF2, TTN, EML4, SRRM1, TAF9B, PIAS2, SPAG9, LPXN, SNRPB2, FHL1, GTF2H4, SMARCA5, ZC3HAV1, WIPI2, MYL1, MAP4, GATAD2A, BABAM1, MED4, ANAPC1, PPP2CA, RBM10, NUP107, CAP1, NCAPG, CENPE, ASCC1, EIF5, HSPA4, PPP1CA, SPATS2, NELFA, DRG1, DPYSL2, PDAP1, PDLIM5, TAF10, SART1, YEATS2, GPATCH8, MCM3AP, NEFH, RALGAPA1, STMN1, HAUS5, AP3M1, MRE11, SRPRB, ZNF185, LSM2, GPC1, SLC25A31, DIS3L, USP7, STRN4, PHRF1, PUM3, DYNLL1, POP1, EEF1B2, RDX, HDAC1, ATG2B, HSPE1, RELA, ARHGEF2, AKAP12, PHF3, WDHD1, TXLNG, KHDRBS1, MAP1A, PSMD14, TWF2, BCCIP, AIMP1, PCMT1, TRAPPC3, EIF4B, MTHFD1, DNAJB1, ITSN2, EIF4A3, EIF2S1, RPL35A, FXR2, TOX4, EIF3K, RNF2, DNAAF10, RAD50, PPP1CB, NASP, BCLAF1, SGF29, BRIX1, RFLNA, LACTB, DIP2B, CDK6, CAMK2D, HDAC3, PDE4DIP, GCN1, MYOF, POLA1, DOCK6, PRKACB, EZHIP, PSMC1, CENPV, TRIP11, GPS1, FKBP15, DYNC1LI2, CAPRIN1, GAPVD1, ZC3H11A, ECPAS, MCM5, MYH11, MINK1, PFDN4, MED7, PALS1, WDR33, BUB3, C1QBP, CUL4B, EIF3B, LSM8, SART3, H2AC1, KNOP1, SMG1, SNRPB, PCBP3, NUDT5, LBR, CRYBG3, SMARCA1, RPS20, ANLN, GIGYF2, COPB2, NOLC1, RAP1B
